Paper: PMC6382710
Gene lists read by software from the paper's tables and supplementary files (Rummagene). Names were converted to human gene symbols, whatever the organism studied; row order is not kept.

Column: CAM4-8-742-s006.docx-0-Gene_mutations
Caption: cohorts. Individual data of all patients under study are listed in Tables S3 and **S4**  Click here for additional data file
Genes (20): ASXL1 CALR CBL DNMT3A EZH2 FLT3 IDH1 IDH2 JAK2 KIT KRAS NPM1 NRAS RUNX1 SETBP1 SF3B1 SRSF2 TET2 TP53 U2AF1

Column: CAM4-8-742-s004.xlsx-Tabelle1-Unnamed_1
Caption: used per patient sample. A customized code set was designed including 107 genes (Table **S2**)  Click here for additional data file
Genes (15): CDK4 CDK6 CDKN2A CEBPA CEP164 CSF3R CUX1 DDX41 DNMT3A DYNLL1 EED EHMT1 ENOSF1 ETV6 EZH2

Column: CAM4-8-742-s004.xlsx-Tabelle1-Unnamed_2
Caption: used per patient sample. A customized code set was designed including 107 genes (Table **S2**)  Click here for additional data file
Genes (14): FCF1 FLT3 GATA2 GNAQ GNAS HDAC3 HINT2 HNRNPK IDH1 IDH2 JAK1 JAK2 JAK3 MACROH2A1

Column: CAM4-8-742-s004.xlsx-Tabelle1-Unnamed_3
Caption: used per patient sample. A customized code set was designed including 107 genes (Table **S2**)  Click here for additional data file
Genes (14): KIT KRAS LUC7L2 MPL NF1 NOL7 NOTCH2 NPM1 NRAS NSD1 NUBP1 PABPC4 PHF5A PHF6

Column: CAM4-8-742-s004.xlsx-Tabelle1-Unnamed_4
Caption: used per patient sample. A customized code set was designed including 107 genes (Table **S2**)  Click here for additional data file
Genes (14): MST1R PIAS1 PICALM PIK3R4 PPWD1 PRMT5 PRPF40B PRPF8 PTBP1 PTPN11 RAD21 RBM10 RBM6 RUNX1

Column: CAM4-8-742-s004.xlsx-Tabelle1-Unnamed_5
Caption: used per patient sample. A customized code set was designed including 107 genes (Table **S2**)  Click here for additional data file
Genes (15): RPS6KB1 SAP130 SEPTIN6 SETBP1 SF1 SF3A1 SF3B1 SH2B3 SMC3 SOCS1 SOCS2 SOCS3 SRSF2 STAG2 STAT1

Column: CAM4-8-742-s004.xlsx-Tabelle1-Unnamed_6
Caption: used per patient sample. A customized code set was designed including 107 genes (Table **S2**)  Click here for additional data file
Genes (15): KDM6A STAT3 STAT4 STRAP SUZ12 TET2 TMEM14C TP53 U2AF1 U2AF2 UPF3B USP39 WAC WT1 ZNF143

Column: CAM4-8-742-s005.docx-0-Gene_mutations
Caption: between the cohorts. Individual data of all patients under study are listed in Tables **S3**  Click here for additional data file
Genes (19): ASXL1 BRAF CBL CSF3R DNMT3A ETNK1 EZH2 FLT3 IDH1 IDH2 JAK2 KIT KRAS NRAS RUNX1 SETBP1 SRSF2 TET2 TP53
